Paper: PMC4102598
Source: Rummagene, which extracts columns of genes from supplementary tables. Genes are given as human symbols even where the study used another organism, and not in the table's order.

Column: ppat.1004274.s014.xlsx-Up-_or_Down-regulated_Gene_IDs-Unnamed_1
Caption: functional annotation of all up- and downregulated host genes (Figures S3 and S4 and **Datasets S2**)  Up- or downregulated genes in KSHV-infected SLK cells, as used for enrichment analysis of functional annotations. For each time point after KSHV infection, the dataset lists all Gene IDs from dataset S1 that were considered either up- or downregulated (p-value < = 0.01, minimally two-foldregulation) in infected cells versus the mock control.(XLSX)  Click here for additional data file
Genes (67): AKAP12, AKIRIN1, AMIGO2, ATF3, BCL3, BHLHE40, BIRC3, C3orf52, CCL20, CEBPD, CLDND1, CXCL1, CXCL2, CXCL8, CYRIA, DUSP1, DUSP5, EPC1, EREG, ERRFI1, ETS1, FGF5, GABARAPL1, GEM, HIF1A, ICAM1, IER3, IFI16, IFIT3, IL11, IL6, INHBA, IRAK2, JUNB, KDM6B, KLF5, KLF6, LIF, MAFF, MCL1, NAMPT, NFE2L2, NFKBIA, NFKBIZ, NNMT, NPC1, PDP1, PFKFB3, PHLDA1, PIM1, PLSCR1, PMAIP1, PPP1R15A, RUNX1, SLC30A1, SLC38A2, SOCS3, SOD2, SPRY2, TFRC, TMEM165, UGDH, VEGFA, WEE1, ZC3HAV1, ZFP36L1, ZIC1

Column: ppat.1004274.s014.xlsx-Up-_or_Down-regulated_Gene_IDs-Unnamed_2
Genes (5): ADM, ELAVL1, HOXD9, KLF2, TCEAL5

Column: ppat.1004274.s014.xlsx-Up-_or_Down-regulated_Gene_IDs-Unnamed_3
Genes (192): ACBD3, ACSL4, ADAMTS1, AKAP12, AKIRIN1, AMIGO2, ANKRD13A, ARPP19, ASAP1, ATAD1, ATF3, ATL2, ATP13A3, ATP2A2, B4GALT5, BHLHE40, BIRC2, BIRC3, C3orf52, CBFB, CCDC82, CCL20, CCN1, CDC42SE1, CEBPB, CITED2, CKAP2, CLDN1, CLDN12, CLDND1, CLIC4, CLINT1, COPB1, COQ10B, CSF2, CSGALNACT2, CUL3, CXCL1, CXCL2, CXCL3, CXCL5, CXCL8, CYP1B1, DDX21, DDX3X, DEGS1, DHX15, DYNC1LI2, E2F7, EIF2AK2, EIF3A, ELF1, ELK3, EPC1, EREG, ETS1, ETS2, F3, FAR1, FBXO28, FCF1, FGF2, FGF5, FGFRL1, FMNL2, FOSL2, FUBP1, G0S2, GLS, GOLPH3, GRAMD2B, GREM1, HBEGF, HIF1A, HSPA13, ICAM1, IER3, IFI16, IFIT1, IFIT2, IFIT3, IFNGR2, IL11, IL6, IL6ST, INHBA, INSIG1, IPO7, IRAK2, JMJD6, JUNB, KLF6, LAMC2, LATS2, LIF, LIMS1, MALT1, MAPK6, MED21, MYBL1, NAB1, NAMPT, NCKAP1, NEK7, NFE2L2, NFIL3, NFKB1, NFKBIA, NFKBIZ, NPTN, NT5C2, NUAK2, NUB1, NUDCD1, OGFRL1, OSMR, PANX1, PAQR3, PARP14, PATL1, PDCD10, PDP1, PDXDC1, PIP5K1A, PITPNB, PMAIP1, POLR2B, PPP1R15A, PPP3R1, PRRC2C, PTPN1, PTPN12, PTX3, RAB5A, RAB9A, RAI14, RASSF8, RELB, RO60, RPS6KA3, RSRP1, RUNX1, SEC24D, SEMA3C, SERINC1, SLC35F5, SLC38A1, SLC38A2, SLC39A14, SLC4A7, SLC71A1, SMNDC1, SMURF2, SNX9, SOAT1, SOD2, SPRY2, SPTBN1, STAG2, STOM, TAF13, TANK, TBC1D12, TFB2M, TFRC, TIPARP, TMED7, TMEM165, TMEM39A, TNFAIP3, TNFRSF10B, TNIP1, TP53BP2, TRIM8, TRIO, TSC22D2, TXNRD1, UBTD2, UGDH, USP12, VEGFA, VEGFC, VPS35, WAC, WASL, XBP1, YAP1, YY1, ZC3HAV1, ZIC1, ZNF207, ZNF281

Column: ppat.1004274.s014.xlsx-Up-_or_Down-regulated_Gene_IDs-Unnamed_4
Genes (15): COPS9, ELAVL1, HLA-B, HOXD9, KLF2, LFNG, MRPL55, POLG2, RHOB, RIN1, RPS17, SGK1, SIK1, TOR3A, ZNG1E

Column: ppat.1004274.s014.xlsx-Up-_or_Down-regulated_Gene_IDs-Unnamed_5
Genes (161): ABHD16B, ADORA2B, APOL2, ATF3, ATP5F1D, ATP5ME, ATP6V0B, AURKAIP1, BAD, BBC3, BCL2L2-PABPN1, BRI3, BRMS1, BSCL2, C19orf33, C1orf122, CCL20, CCN1, CDC34, CEBPB, CHTF8, COPE, COPS9, COXFA4L3, CSF1, CST3, CYBA, CYP51A1, DNAJB2, DPM2, DPM3, DUSP5, EEF1D, EPSTI1, EXOSC4, FAM174C, FIS1, FOSL1, FST, G0S2, GADD45GIP1, GDF15, GET4, GSTP1, H2AC18, HCFC1R1, HERPUD1, HMOX1, HRAS, HSPA1A, IER3, IFI27L2, IFI35, IFI44, IFI44L, IFI6, IFIT1, IFIT3, IFITM3, IGFN1, IL11, IL4I1, IL6, IRF9, ISG15, KDM1B, LRMDA, LSM10, LY6E, MAPRE2, MCRIP1, METTL26, MICOS13, MLKL, MPST, MRPL23, MRPL27, MRPL52, MRPL54, MRPL55, MT1X, MT2A, MVD, MYG1, MZT2A, MZT2B, NAPRT, NAXE, NCOR1, NDUFB11, NDUFB7, NDUFS8, NENF, NFKB2, NICOL1, NOSIP, OAS1, OAS3, OASL, OGFR, P2RX5, PAM16, PARP12, PARP14, PARP9, PIM3, PLAUR, PLSCR1, PML, POLR2L, PPP1R13L, PSMB10, PSMB6, PSME2, PSMG3, PTMS, RAB13, RABAC1, RCE1, RELB, RETREG3, RP9, RPL13, RPLP2, RPS19, RPS19BP1, RPS21, RPUSD1, S100A13, SAA1, SAMHD1, SCG5, SDF2L1, SFXN5, SHFL, SIVA1, SLCO4A1, SLX1A, SOCS3, SOD2, SP110, SPHK1, SUPT6H, TACC3, TFPT, TIMM13, TM4SF1, TMEM160, TMEM219, TNIP1, TPRA1, TRAPPC5, UBE2L6, UBE2S, UBL5, UPP1, WDR13, WDR70, WDR74, ZC3HAV1, ZFAND2A

Column: ppat.1004274.s014.xlsx-Up-_or_Down-regulated_Gene_IDs-Unnamed_6
Genes (372): ABCE1, ABCF2, ACADM, ACTL6A, ACTR2, ADAM9, ADSS2, AHCTF1, AHCYL1, ALCAM, ALDH1A1, AMZ2, ANXA1, ANXA3, ANXA4, ANXA5, AP3S1, API5, AREG, ARGLU1, ARL1, ARL4C, ARRDC3, ATG3, ATP13A3, ATP1B1, ATP2C1, ATP5F1A, ATP6V1H, AZIN1, B3GNT5, B4GALT4, BAIAP2, BCAS2, C9orf78, CA2, CALM1, CALM2, CAP1, CAPN2, CAPRIN2, CAPZA1, CASP3, CCDC47, CCNE1, CCNE2, CCT2, CD164, CD46, CDC50A, CDC6, CDCA7, CDCA7L, CEBPZ, CENPF, CENPK, CEP55, CETN3, CHAC2, CHMP2B, CHRAC1, CLIC4, CMPK1, CNN3, COMMD8, COPB2, COPS2, CREG1, CRIM1, CRY1, CSE1L, CUL1, CUTC, CXCL5, CXXC5, CYRIB, DARS1, DCAF12L1, DCK, DCPH1, DCTD, DDX17, DDX5, DEK, DERA, DHX15, DHX9, DIDO1, DIMT1, DLD, DNAJC10, DONSON, DSCC1, DST, DUT, DYNLL2, DYNLT3, EBAG9, ECT2, EID1, EIF3A, EIF4A2, EIF4G2, ELAVL1, ELOVL5, EPRS1, ERBIN, ERGIC2, ESD, EXO1, FAIM, FAM3C, FBXO4, FBXO5, FEZ2, FN1, FUS, FZD6, GALNT1, GCSH, GDI2, GFRA1, GGH, GMNN, GMPS, GNG12, GSPT1, GTF2H2, GUF1, HACD3, HAT1, HAUS1, HDAC1, HDAC2, HIF1A, HJURP, HNRNPA0, HNRNPH1, HNRNPH2, HNRNPR, HOXD9, HSD17B4, HSP90AB1, HSPA4, HSPA9, HSPH1, HTATSF1, IARS2, IGFBP3, ISOC1, ITGAV, ITGB1, ITM2B, IVNS1ABP, KCTD12, KIAA1191, KLF6, KTN1, LACTB2, LAMP2, LIPA, LMAN1, LMBR1, LMCD1, LMNB1, LPGAT1, LRRCC1, LUC7L2, MAGOHB, MAL2, MARCHF7, MARCKS, MATN2, MATR3, MCM6, METAP2, METTL9, MFSD1, MINPP1, MMD, MMGT1, MND1, MORC4, MORF4L2, MOXD1, MRM2, MSH2, MSH6, MTERF3, MTHFD1, MTIF2, MTX2, MYBL2, MYC, MYLK, NAA20, NAA50, NAE1, NAP1L4, NARS1, NARS2, NCAPG2, NCEH1, NCKAP1, NDFIP2, NDUFA5, NETO2, NMD3, NME7, NOP14, NRBP1, NUCB2, NUCLEOLIN, NUP107, NUP37, ODC1, ORMDL1, OSBPL9, OSGIN2, OXTR, PABIR2, PABPC4, PAM, PAPOLA, PAPSS1, PCLAF, PCNA, PCNP, PDCD10, PDGFA, PDGFC, PEG10, PGM1, PGRMC2, PIGW, PLXNB3, PNN, POGLUT2, PON2, PPA2, PPCS, PPIG, PPIP5K2, PPME1, PPP1CB, PRDX3, PRIM1, PRKAA1, PRKAG2, PRKDC, PRPF40A, PRPS2, PSAT1, PTPN1, PTPN11, RAB12, RAB1A, RAB21, RAD18, RAD21, RAD51AP1, RANBP2, RAP1A, RBL2, RBM12, RBMS3, RCN2, RDH10, RFC3, RFT1, RGS2, RHOB, RND3, RPA1, RPP40, RRM2, SBDS, SCD, SCOC, SCP2, SDC2, SEC23B, SERBP1, SERPINE2, SF3B1, SGK1, SH2B3, SIK1, SKP1, SLBP, SLC20A1, SLC30A1, SLC30A9, SLC39A6, SLC39A8, SLC4A7, SLC6A15, SMC3, SNAI2, SNRNP27, SNX2, SNX3, SNX6, SOAT1, SPARC, SPCS3, SPP1, SRP54, SRSF5, SSB, SUB1, SUCLA2, SYNCRIP, TAF1D, TATDN1, TCEA1, TCEAL5, TCEAL8, TCEAL9, TCERG1, TFAM, TGFB2, THAP12, THBS1, TM2D1, TMED7, TMEM123, TMEM33, TMPO, TOP1, TOP2B, TPD52, TPD52L1, TPM4, TPP1, TRAM1, TRIP13, TRUB1, TSPAN13, TTC4, TWF1, TYMS, UBA3, UBE2A, UBE2H, UBE2K, UBQLN1, UCHL5, UFM1, UNG, USP1, USP14, USP39, UTP6, VAMP7, VCAN, VDAC3, VMA21, VPS26A, WSB1, WWTR1, YEATS4, YWHAE, YWHAG, YWHAH, ZC3H15, ZFP36L1, ZFYVE21, ZIC1, ZMPSTE24, ZNF146, ZNF367

Column: ppat.1004274.s014.xlsx-Up-_or_Down-regulated_Gene_IDs-Unnamed_7
Genes (74): ANKRD39, ATP5F1D, ATP6V0B, BAD, BCL2L2-PABPN1, BSCL2, C19orf33, DDX60, DNAJC25, EPSTI1, G0S2, GNG11, H2AC18, HDX, HMOX1, HRAS, HSPA1A, HSPA1B, IFI16, IFI27L2, IFI35, IFI44, IFI44L, IFI6, IFIH1, IFIT1, IFITM3, IL11, IL13RA2, IL6, IL7R, IRF9, ISG15, KCNMA1, KDM1B, LGALS3BP, LRMDA, LSM10, LY6E, METTL26, MLKL, MPST, MRPL54, MT2A, MVD, MZT2B, NHERF2, NOSIP, OAS1, OASL, PARP14, PARP9, PINK1, PLAUR, S100A13, SAMHD1, SCG5, SDF2L1, SFXN5, SIPA1L3, SLC15A3, SLC38A2, SP100, SP110, SP140, SPHK1, SUN3, TM4SF1, TMEM219, TSPO, UBE2L6, VEGFC, WDR70, ZC3HAV1

Column: ppat.1004274.s014.xlsx-Up-_or_Down-regulated_Gene_IDs-Unnamed_8
Genes (486): ABCE1, ABCF2, ABHD10, ACADM, ACTL6A, ACTR2, ADAM9, ADH5, ADSS2, AHCYL1, ALCAM, ALDH1A1, AMZ2, ANLN, ANXA3, ANXA4, ANXA5, ANXA7, AP3S1, APP, AREG, ARF6, ARFGAP3, ARGLU1, ARL1, ARL4C, ARL6IP5, ARL6IP6, ARPP19, ARRDC3, ASAP2, ATG3, ATP13A3, ATP1B1, ATP2C1, ATP6AP2, ATP6V1F, AZIN1, B3GNT5, B4GALT4, BAG2, BOLA3, BTG3, C1GALT1, C1QBP, C2orf76, CA2, CALM1, CALU, CAP1, CAPN2, CAPRIN1, CAPRIN2, CAPZA1, CAPZA2, CARNMT1, CASP3, CAV2, CAVIN1, CCDC47, CCNE1, CCNE2, CCNG1, CCNL1, CCT2, CCZ1, CD164, CD46, CDC50A, CDC6, CDCA4, CDCA7, CDCA7L, CDK1, CENPH, CENPK, CEP20, CEP55, CETN3, CIRBP, CLDND1, CLEC2D, CLIC4, CLINT1, CMPK1, CNN3, CNOT7, CNOT9, COL1A1, COPB1, COPS2, COPS3, COQ9, COX11, CPNE7, CREG1, CRIM1, CRY1, CSDE1, CSE1L, CSRP2, CTSC, CUTC, CXXC5, CYCS, CYRIB, DARS1, DCBLD2, DCK, DCPH1, DCTD, DDX17, DDX21, DDX47, DDX5, DEK, DERA, DHFR, DHX15, DHX9, DIDO1, DIMT1, DLD, DNM1, DONSON, DPCD, DPM1, DSCC1, DSTN, DUT, DYNLL2, DYNLT1, DYNLT3, EBAG9, ECT2, EID1, EIF1B, EIF3A, EIF4A2, EIF4G2, EIF4H, ELOVL5, ELOVL7, ERBIN, EREG, ERGIC2, ESD, EZR, FAIM, FAM120A, FAM3C, FARSB, FBXL5, FBXO4, FBXO5, FGFRL1, FN1, FSAF1, FSTL3, FUS, FZD6, GALNT1, GALNT7, GCSH, GFRA1, GGH, GLS, GLUD1, GMPS, GNA13, GNG10, GNG12, GOLGA7, GOLT1B, GSPT1, GTF2H2, GUF1, HACD2, HACD3, HAT1, HAVCR1, HDDC2, HHAT, HIF1A, HJURP, HMGB2, HNRNPH1, HNRNPH2, HNRNPK, HNRNPUL1, HOXD9, HSD17B12, HSD17B4, HSPA9, IARS1, IGFBP3, IGFBP7, INPPL1, IPO7, ISOC1, ITGAV, ITGB1, ITGB3BP, ITM2B, IVNS1ABP, KCTD12, KCTD3, KDELR3, KIAA1191, KLF10, KLF3, KLF6, KPNB1, KRT81, LACTB2, LAMP2, LBR, LGALS3, LHFPL2, LIPA, LMAN1, LMBR1, LMCD1, LMNB1, LOXL2, LPGAT1, LSM14A, LUC7L2, LYPLA1, MAGOHB, MAL2, MARCHF7, MARCKS, MAT2A, MATN2, MATR3, MCAM, MCM6, MELK, METAP2, METTL23, METTL9, MFSD1, MGAT2, MGST1, MINPP1, MIS18A, MKRN2, MMD, MMGT1, MORC4, MORF4L2, MOXD1, MRM2, MRPL3, MRPL42, MTDH, MTHFD1, MTX2, MYBL2, MYC, MYH9, MYL9, MYLK, NAA20, NAA50, NAE1, NAP1L4, NARS1, NARS2, NBN, NCAPG2, NCEH1, NCKAP1, NDFIP2, NDUFA5, NDUFAF2, NETO2, NIPSNAP2, NMD3, NOP14, NRBP1, NUCB2, ODC1, OLA1, ORMDL1, OSBPL9, OSGIN2, OSTC, OXTR, PABIR2, PABPC1, PABPC4, PABPN1, PAICS, PAM, PAPSS1, PCBP2, PCLAF, PCNA, PCNP, PDCD10, PDGFA, PDGFC, PEG10, PFDN1, PFN2, PGM1, PGM2, PGRMC1, PGRMC2, PIGW, PKIB, PLXNB3, POGLUT2, POLR2K, PPA2, PPIG, PPME1, PPP1CB, PPP2CB, PPWD1, PRDX3, PRKAA1, PRKAG2, PRKAR1A, PRKDC, PRPF40A, PRPS2, PSAT1, PSMD10, PSPC1, PTPN1, PTPN11, PTX3, RAB12, RAB1A, RAB21, RAD18, RAD21, RAD51AP1, RAF1, RAP1A, RAP1B, RBL2, RBM12, RBMS3, RBMX, RCN2, RDH10, RELL1, RFC3, RFC5, RFT1, RGS2, RHOB, RND3, RNF139, RPP40, RRM2, RSL24D1, SBDS, SCCPDH, SCD, SCOC, SCP2, SDC1, SDC2, SDC4, SEH1L, SERBP1, SERPINE1, SERPINE2, SERPINH1, SF3A2, SF3B1, SGK1, SH2B3, SIGMAR1, SIK1, SKP2, SLC15A4, SLC20A1, SLC25A16, SLC30A1, SLC30A9, SLC39A6, SLC39A8, SLC4A7, SLC6A15, SLC71A2, SMC3, SNAI2, SNRNP27, SNX3, SNX6, SOAT1, SPARC, SPC25, SPCS3, SPP1, SRP54, SRSF10, SRSF11, SRSF2, SRSF5, SRSF6, STRADB, STT3B, SUB1, SUCLA2, SUMO3, SYNCRIP, TAF1D, TAF9B, TCAF1, TCEA1, TCEAL5, TCEAL9, TCERG1, TFAM, TGFB2, THAP12, THBS1, THBS2, TLCD4, TMED7, TMEM33, TMEM43, TMEM64, TMEM65, TMEM9B, TMPO, TMX1, TOMM20, TOP1, TOX, TPD52, TPM4, TPP1, TRA2B, TRAM1, TRIP13, TRUB1, TSPAN13, TSPAN6, TUSC3, TWF1, TWIST1, TWSG1, TXNRD1, TYMS, UBE2D1, UBE2H, UBE2K, UBE2N, UBE2V1, UBLCP1, UBQLN1, UCHL5, UGDH, USP1, USP10, USP14, USP39, USP7, UXS1, VCAN, VMA21, VPS26A, VRK1, WASL, WSB1, WWTR1, XPO1, YAP1, YEATS4, YWHAG, YWHAH, ZC3H15, ZDHHC7, ZFP36L1, ZFYVE21, ZMPSTE24, ZNF664, ZNF75A

Column: ppat.1004274.s014.xlsx-Up-_or_Down-regulated_Gene_IDs-Unnamed_9
Genes (51): ALOX5AP, BRI3, CCN1, CITED2, DDX60, DKK1, DNAJB6, EPSTI1, G0S2, GNG11, GREM1, HLA-A, HSPA1A, HSPA1B, IER3, IFI16, IFI35, IFI44, IFI6, IFIT1, IFIT3, IFITM3, IL11, IL13RA2, IL6, IL7R, IRF9, ISG15, MAPRE2, MLKL, MT2A, OAS1, OASL, PARP14, PARP9, PLSCR1, PSMC4, SAMHD1, SCG5, SDF2L1, SLC38A2, SP100, SP140, SPHK1, SUN3, SWI5, TM4SF1, TMEM45A, UBE2L6, VEGFC, ZC3HAV1

Column: ppat.1004274.s014.xlsx-Up-_or_Down-regulated_Gene_IDs-Unnamed_10
Genes (50): ADGRG1, ALDH1A1, ANXA3, AREG, ARL4C, B3GNT5, CCNE1, CIRBP, COL1A1, CUTC, CXXC5, EREG, FN1, FSTL3, GFRA1, HIF1A, HNRNPH2, HOXD9, IGFBP3, KLF6, LMCD1, MARCKS, MORC4, MT1X, MYBL2, MYL9, NT5C, OXTR, PDGFA, PEG10, PLXNB3, POGLUT2, PRKAG2, RHOB, RIN1, RPS17, SDC1, SDC2, SERPINE1, SERPINH1, SGK1, SIK1, SNAI2, SPARC, SPP1, TAGLN, TCEAL5, THBS1, ZFP36L1, ZFYVE21

Column: ppat.1004274.s014.xlsx-Up-_or_Down-regulated_Gene_IDs-Unnamed_11
Genes (63): AARS1, ALOX5AP, ANGEL2, ASB9, BAX, BRI3, BSCL2, CCNDBP1, CCNT2, CHTF8, CITED2, CYRIA, DAPK1, DDX60, DKK1, ELAVL1, G0S2, GDF15, GNG11, GREM1, HMGA1, HSBP1L1, HSPA1A, IFI35, IFI44, IFI6, IFIT1, IFIT3, IFITM3, IL13RA2, IL6, IL7R, IRF9, ISG15, KDM1B, LSM10, MAD1L1, MEF2D, PARP14, PINK1, PLAC8, PSMC4, RAB13, RBFA, RPL13A, SAA1, SCG5, SECISBP2L, SEMA5A, SERPINB7, SIPA1L3, SLC38A2, SP140, SQSTM1, SUN3, SWI5, TMEM139, TMEM45A, TNFSF9, TNPO2, VEGFC, WBP2, ZC3HAV1

Column: ppat.1004274.s014.xlsx-Up-_or_Down-regulated_Gene_IDs-Unnamed_12
Genes (69): ADGRG1, ALDH1A1, ANGPTL4, ANXA3, APOE, AREG, AZIN1, B3GNT5, C3orf52, CAPN2, CAPRIN2, CAV2, CCNE1, CCNE2, CDCA7, CGB8, CIRBP, CNN3, EREG, FAIM, FSTL3, GFRA1, HIF1A, HYI, IGFBP3, IL32, JUN, KCTD12, KLF6, LAYN, LMCD1, LOXL2, MMP7, MYBL2, MYH9, MYL9, NCEH1, ODC1, OXTR, PDGFA, PEG10, PLXNB3, POGLUT2, PRKAG2, PTX3, PYCR1, RFC3, RGS2, RHOB, RND3, RRM2, S100A2, SAT1, SDC1, SERPINE1, SERPINE2, SGK1, SH2B3, SIK1, SLC4A7, SNAI2, SPARC, TAGLN, TCEAL5, TCERG1, THAP12, THBS1, THBS2, WWTR1

Column: ppat.1004274.s014.xlsx-Up-_or_Down-regulated_Gene_IDs-Unnamed_13
Genes (78): AARS1, ACTA2, ALKBH7, ANGEL2, ANPEP, ATF4, BAX, BLOC1S1, BLVRB, BSCL2, CD70, CDA, CHTF8, CITED2, COX8A, CREB5, CYP51A1, CYRIA, DAPK1, DDAH2, DDIT4, DDX60, DOK4, DPM3, ECH1, FDFT1, FTL, GDF15, GGT1, GPRC5C, GREM1, HSBP1L1, HSD17B7, IDH1, IFI44, IFI6, IFIT1, IFIT3, IFITM3, IGFBP6, IMPA2, INSIG1, IRF9, ISG15, LGALS1, LY6E, MAF1, MAPRE2, METTL26, NDUFA3, OASL, PDZK1, PHGDH, PLAC8, PLIN2, PNRC1, POLD4, PTMS, QPRT, RAB13, RABGAP1L, RBPMS, RPL13A, S100A4, SAA1, SCD, SCG5, SLC35D2, SPINT2, SUN3, TADA3, TIMP2, TMEM139, TNFSF9, UBE2L6, VAMP8, WBP2, ZC3HAV1

Column: ppat.1004274.s014.xlsx-Up-_or_Down-regulated_Gene_IDs-Unnamed_14
Genes (107): ABCE1, AKAP12, ANGPTL4, ANKRD1, ANXA3, ATAD3A, ATP13A3, B3GNT5, BTG3, C3orf52, CAPRIN2, CCL20, CCND1, CCNE1, CCT2, CCT5, CD44, CD55, CD59, CDC6, CGB8, CNN3, COXFA4L3, CXCL5, CYCS, DUSP1, DUSP5, ELAVL1, ELL2, EREG, ERGIC2, ETS1, F3, FJX1, FOSL1, FRMD6, FSTL1, G0S2, GFRA1, GLIPR1, GTPBP4, HLA-B, HMGA2, HNRNPAB, HNRNPH2, HOXD9, ID1, IGFBP3, IL11, IL32, INHBA, ITGA6, KCNMA1, KLF2, KLF6, LAMC2, LAYN, LIF, LOXL2, METAP2, MMGT1, MMP1, MMP7, MOK, MT1E, MT1X, MT2A, MYBL2, NCEH1, NT5E, ODC1, PDGFA, PEG10, PIEZO1, PLAUR, PODXL, POGLUT2, PTX3, PUM3, RAD18, RFC3, RGS2, RHOB, RND3, RRM2, SAT1, SBDS, SERPINE1, SERPINE2, SGK1, SH2B3, SIK1, SLC19A2, SLC39A6, SLC4A7, SNAI2, SOAT1, SPARC, SPCS3, TAGLN, TFPI2, THBS1, THBS2, TM4SF19, UAP1, UXS1, VGLL4

Column: ppat.1004274.s014.xlsx-Up-_or_Down-regulated_Gene_IDs-Unnamed_15
Genes (41): ANGEL2, ATF4, BAD, BAX, BCL2L2-PABPN1, BSCL2, CHTF8, CITED2, COPE, COX8A, CYRIA, DPM3, FTL, HKDC1, HSPA1A, ISOC2, KDM1B, LGALS1, LSM10, MAPRE2, METTL26, MPST, MZT2B, NAXE, NDUFA3, PHGDH, PHLDA3, PHPT1, PHTF1, POLD4, POLR2L, PSMC4, PTMS, RAB13, RBFA, RPL13A, RPS19BP1, RTL8A, TNFSF9, TROAP, ZNF358

Column: ppat.1004274.s014.xlsx-Up-_or_Down-regulated_Gene_IDs-Unnamed_16
Genes (100): ADAM9, ADSS2, AKAP12, ANGPTL4, ANKRD1, ANXA3, APOE, AREG, ATP13A3, AZIN1, B3GNT5, BIRC2, BTG3, C3orf52, CALM2, CAPN2, CAPRIN2, CAV2, CCDC47, CCL20, CCND1, CCNE1, CD55, CD59, CENPK, CLDN1, CNN3, COXFA4L3, CRIM1, CXCL5, DDX5, DUSP1, DUSP5, ELAVL1, ETS1, FGF5, FOSL1, FSTL1, FSTL3, HIF1A, HLA-B, HMGA2, HNRNPH2, HOXD9, IGFBP3, IL32, KLF10, KLF2, KLF6, KRT81, LAMC2, LIF, MCL1, MOK, MT1E, MT1X, MT2A, MYL9, NCEH1, NT5E, ODC1, OXTR, PDGFA, PLAU, PLAUR, PODXL, PTPN1, PTX3, RAD18, RFC3, RGS2, RHOB, RND3, SAT1, SBDS, SERPINE1, SERPINE2, SGK1, SH2B3, SIK1, SLC19A2, SLC20A1, SLC30A1, SLC39A6, SLC4A7, SMC3, SNAI2, SPCS3, SRP54, TAGLN, TCERG1, TFPI2, THBS1, TM4SF19, TWF1, UAP1, VGLL4, WASL, ZFP36L1, ZNF75A
